Paper: PMC10658255
Source: Rummagene, which extracts columns of genes from supplementary tables. Genes are given as human symbols even where the study used another organism, and not in the table's order.

Column: main.nxml--Gene
Caption: LIFR frameshift variants were affected by MCDK, kidney dysplasia with hydronephrosis, or kidney agenesis (**Table 2**)  Clinical data of patients with CAKUT including kidney involvement diagnosed in the first 1000 days of life carrying an LP/P variant in an established CAKUT-associated gene (n = 58), and translational impact of the genetic findingsBMP4COL4A1DACT1EYA1GATA3GDF6HNF1BSIX2LIFRPAX2ROBO1SALL1TBC1D1UMOD
Genes (15): BMP4, SIX2, GREB1L, HNF1B, ROBO1, GDF6, COL4A1, SALL1, UMOD, LIFR, GATA3, DACT1, TBC1D1, EYA1, PAX2

Column: main.nxml--Aberrant_gene
Genes (14): UMOD, DACT1, GATA3, HNF1B, LIFR, SIX2, BMP4, COL4A1, TBC1D1, ROBO1, EYA1, PAX2, GDF6, SALL1
